Paper: PMC10719310
Source: Rummagene, which extracts columns of genes from supplementary tables. Genes are given as human symbols even where the study used another organism, and not in the table's order.

Column: 41419_2023_6345_MOESM2_ESM.docx-1-Target
Caption: RNAi oligonucleotides (Eurogentec®) sequences are in Table **S1**  SUPPLEMENTAL TABLES
Genes (10): CA9 YAP1 LATS1 MST1 RPS16 AREG STK3 RASSF1 LATS2 CCN2
